Paper: PMC6157899 (part 2 of 3)
Gene lists read by software from the paper's tables and supplementary files (Rummagene). Names were converted to human gene symbols, whatever the organism studied; row order is not kept.

Column: pgen.1007642.s018.xlsx-Custom_GSEA_Gene_Sets-DMWD
Caption: enrichment patterns in the PAX5 B cell developmental gene sets (Fig 7A and 7B, **S2 Table**)  Custom gene sets.(XLSX)  Click here for additional data file
Genes (6): DMWD, KMT2A, CHCHD10, FUT8, TLR9, SMARCA4

Column: pgen.1007642.s018.xlsx-Custom_GSEA_Gene_Sets-HBB
Caption: enrichment patterns in the PAX5 B cell developmental gene sets (Fig 7A and 7B, **S2 Table**)  Custom gene sets.(XLSX)  Click here for additional data file
Genes (6): CHST11, GPAM, PLXDC1, DNAJC6, HBB, RNASE6

Column: pgen.1007642.s018.xlsx-Custom_GSEA_Gene_Sets-H1FX
Caption: enrichment patterns in the PAX5 B cell developmental gene sets (Fig 7A and 7B, **S2 Table**)  Custom gene sets.(XLSX)  Click here for additional data file
Genes (6): CDKN2A, LSP1, CACNA1I, H1-10, EEF2K, PDE4B

Column: pgen.1007642.s018.xlsx-Custom_GSEA_Gene_Sets-UHRF1
Caption: enrichment patterns in the PAX5 B cell developmental gene sets (Fig 7A and 7B, **S2 Table**)  Custom gene sets.(XLSX)  Click here for additional data file
Genes (6): COL27A1, ABR, GFI1B, HLA-DOA, CCNA2, UHRF1

Column: pgen.1007642.s018.xlsx-Custom_GSEA_Gene_Sets-COX5A
Caption: enrichment patterns in the PAX5 B cell developmental gene sets (Fig 7A and 7B, **S2 Table**)  Custom gene sets.(XLSX)  Click here for additional data file
Genes (6): COX5A, SAPCD2, ADAM19, FILIP1L, TRPC6, SLAMF6

Column: pgen.1007642.s018.xlsx-Custom_GSEA_Gene_Sets-CD79A
Caption: enrichment patterns in the PAX5 B cell developmental gene sets (Fig 7A and 7B, **S2 Table**)  Custom gene sets.(XLSX)  Click here for additional data file
Genes (6): CD79A, IL18RAP, LRP5, LY86, VIPR1, SLC17A9

Column: pgen.1007642.s018.xlsx-Custom_GSEA_Gene_Sets-NEDD4
Caption: enrichment patterns in the PAX5 B cell developmental gene sets (Fig 7A and 7B, **S2 Table**)  Custom gene sets.(XLSX)  Click here for additional data file
Genes (6): TMEM243, PCLAF, IL21R, ITGB7, TTC39B, NEDD4

Column: pgen.1007642.s018.xlsx-Custom_GSEA_Gene_Sets-TFEB
Caption: enrichment patterns in the PAX5 B cell developmental gene sets (Fig 7A and 7B, **S2 Table**)  Custom gene sets.(XLSX)  Click here for additional data file
Genes (5): RRM2, IMPACT, SWAP70, CDKN1A, TFEB

Column: pgen.1007642.s018.xlsx-Custom_GSEA_Gene_Sets-SNX2
Caption: enrichment patterns in the PAX5 B cell developmental gene sets (Fig 7A and 7B, **S2 Table**)  Custom gene sets.(XLSX)  Click here for additional data file
Genes (6): ASB2, PLD4, SNX2, ELOVL6, PDIA5, DPP4

Column: pgen.1007642.s018.xlsx-Custom_GSEA_Gene_Sets-ILDR1
Caption: enrichment patterns in the PAX5 B cell developmental gene sets (Fig 7A and 7B, **S2 Table**)  Custom gene sets.(XLSX)  Click here for additional data file
Genes (6): RASGRP3, BCAT1, NOD2, SLC68A1, ILDR1, SBK1

Column: pgen.1007642.s018.xlsx-Custom_GSEA_Gene_Sets-ATF5
Caption: enrichment patterns in the PAX5 B cell developmental gene sets (Fig 7A and 7B, **S2 Table**)  Custom gene sets.(XLSX)  Click here for additional data file
Genes (6): DAB2IP, FRMD4B, LMNB1, EIF4A2, ATF5, IFI30

Column: pgen.1007642.s018.xlsx-Custom_GSEA_Gene_Sets-SH3BP2
Caption: enrichment patterns in the PAX5 B cell developmental gene sets (Fig 7A and 7B, **S2 Table**)  Custom gene sets.(XLSX)  Click here for additional data file
Genes (6): SIT1, GPR18, ZBTB20, PLK2, BOK, SH3BP2

Column: pgen.1007642.s018.xlsx-Custom_GSEA_Gene_Sets-ACOT7
Caption: enrichment patterns in the PAX5 B cell developmental gene sets (Fig 7A and 7B, **S2 Table**)  Custom gene sets.(XLSX)  Click here for additional data file
Genes (6): ACOT7, E2F8, SETBP1, KLHL9, CDC25B, CARD6

Column: pgen.1007642.s018.xlsx-Custom_GSEA_Gene_Sets-SHANK1
Caption: enrichment patterns in the PAX5 B cell developmental gene sets (Fig 7A and 7B, **S2 Table**)  Custom gene sets.(XLSX)  Click here for additional data file
Genes (6): OSBPL3, SHANK1, LAT2, NRIP1, UBE2C, NKD2

Column: pgen.1007642.s018.xlsx-Custom_GSEA_Gene_Sets-CAPN5
Caption: enrichment patterns in the PAX5 B cell developmental gene sets (Fig 7A and 7B, **S2 Table**)  Custom gene sets.(XLSX)  Click here for additional data file
Genes (6): CECR2, TRIO, TNK2, BLTP1, SERPINB1, CAPN5

Column: pgen.1007642.s018.xlsx-Custom_GSEA_Gene_Sets-UBE2C
Caption: enrichment patterns in the PAX5 B cell developmental gene sets (Fig 7A and 7B, **S2 Table**)  Custom gene sets.(XLSX)  Click here for additional data file
Genes (6): SFMBT1, ESPL1, UBE2C, HNRNPLL, TMEM132E, RUBCNL

Column: pgen.1007642.s018.xlsx-Custom_GSEA_Gene_Sets-ID2
Caption: enrichment patterns in the PAX5 B cell developmental gene sets (Fig 7A and 7B, **S2 Table**)  Custom gene sets.(XLSX)  Click here for additional data file
Genes (6): STAT4, LGR5, CTSS, TBC1D16, ID2, CLSPN

Column: pgen.1007642.s018.xlsx-Custom_GSEA_Gene_Sets-NAP1L1
Caption: enrichment patterns in the PAX5 B cell developmental gene sets (Fig 7A and 7B, **S2 Table**)  Custom gene sets.(XLSX)  Click here for additional data file
Genes (6): PPM1H, CD22, NAP1L1, IQGAP3, BCL3, PTPRJ

Column: pgen.1007642.s018.xlsx-Custom_GSEA_Gene_Sets-CDCA3
Caption: enrichment patterns in the PAX5 B cell developmental gene sets (Fig 7A and 7B, **S2 Table**)  Custom gene sets.(XLSX)  Click here for additional data file
Genes (6): CDCA3, SEMA4A, CRIP1, ST8SIA6, CCNB2, B4GALNT1

Column: pgen.1007642.s018.xlsx-Custom_GSEA_Gene_Sets-CNN3
Caption: enrichment patterns in the PAX5 B cell developmental gene sets (Fig 7A and 7B, **S2 Table**)  Custom gene sets.(XLSX)  Click here for additional data file
Genes (6): MAML2, RASGEF1B, TP53I11, PACSIN1, ASPM, CNN3

Column: pgen.1007642.s018.xlsx-Custom_GSEA_Gene_Sets-TPT1
Caption: enrichment patterns in the PAX5 B cell developmental gene sets (Fig 7A and 7B, **S2 Table**)  Custom gene sets.(XLSX)  Click here for additional data file
Genes (6): GAS2L3, TGM2, SRSF3, TPT1, EIF4E3, PGLYRP1

Column: pgen.1007642.s018.xlsx-Custom_GSEA_Gene_Sets-CDCA8
Caption: enrichment patterns in the PAX5 B cell developmental gene sets (Fig 7A and 7B, **S2 Table**)  Custom gene sets.(XLSX)  Click here for additional data file
Genes (6): CDC42SE2, NFE2, CDCA8, MC1R, PLSCR3, PLAUR

Column: pgen.1007642.s018.xlsx-Custom_GSEA_Gene_Sets-PITPNM2
Caption: enrichment patterns in the PAX5 B cell developmental gene sets (Fig 7A and 7B, **S2 Table**)  Custom gene sets.(XLSX)  Click here for additional data file
Genes (6): IRAK2, KMT2C, FOXO1, MYLK, LXN, PITPNM2

Column: pgen.1007642.s018.xlsx-Custom_GSEA_Gene_Sets-Unnamed_75
Caption: enrichment patterns in the PAX5 B cell developmental gene sets (Fig 7A and 7B, **S2 Table**)  Custom gene sets.(XLSX)  Click here for additional data file
Genes (6): CASS4, STUM, TF, FSCN1, MS4A1, CD300LF

Column: pgen.1007642.s018.xlsx-Custom_GSEA_Gene_Sets-Unnamed_76
Caption: enrichment patterns in the PAX5 B cell developmental gene sets (Fig 7A and 7B, **S2 Table**)  Custom gene sets.(XLSX)  Click here for additional data file
Genes (6): IL2RA, PRDM1, CIT, LTB, AGPAT3, LAX1

Column: pgen.1007642.s018.xlsx-Custom_GSEA_Gene_Sets-Unnamed_77
Caption: enrichment patterns in the PAX5 B cell developmental gene sets (Fig 7A and 7B, **S2 Table**)  Custom gene sets.(XLSX)  Click here for additional data file
Genes (6): SASH1, SIK1, COL27A1, HLA-DOB, MYH10, ITGA4

Column: pgen.1007642.s018.xlsx-Custom_GSEA_Gene_Sets-Unnamed_78
Caption: enrichment patterns in the PAX5 B cell developmental gene sets (Fig 7A and 7B, **S2 Table**)  Custom gene sets.(XLSX)  Click here for additional data file
Genes (6): CD38, TFEB, CA2, FOXM1, EGLN3, DTX3L

Column: pgen.1007642.s018.xlsx-Custom_GSEA_Gene_Sets-Unnamed_79
Caption: enrichment patterns in the PAX5 B cell developmental gene sets (Fig 7A and 7B, **S2 Table**)  Custom gene sets.(XLSX)  Click here for additional data file
Genes (6): BCL6, CD93, RHOBTB1, CREB5, IGFBP4, TMEM255A

Column: pgen.1007642.s018.xlsx-Custom_GSEA_Gene_Sets-Unnamed_80
Caption: enrichment patterns in the PAX5 B cell developmental gene sets (Fig 7A and 7B, **S2 Table**)  Custom gene sets.(XLSX)  Click here for additional data file
Genes (6): ARRDC3, TCF7L2, CENPV, SMTNL2, MPEG1, BTG1

Column: pgen.1007642.s018.xlsx-Custom_GSEA_Gene_Sets-Unnamed_81
Caption: enrichment patterns in the PAX5 B cell developmental gene sets (Fig 7A and 7B, **S2 Table**)  Custom gene sets.(XLSX)  Click here for additional data file
Genes (6): RAB27A, LAIR1, GSN, DAB2IP, ZNF318, NXPE4

Column: pgen.1007642.s018.xlsx-Custom_GSEA_Gene_Sets-Unnamed_82
Caption: enrichment patterns in the PAX5 B cell developmental gene sets (Fig 7A and 7B, **S2 Table**)  Custom gene sets.(XLSX)  Click here for additional data file
Genes (5): PRTN3, FXYD6, LPXN, CD274, TIFA

Column: pgen.1007642.s018.xlsx-Custom_GSEA_Gene_Sets-Unnamed_83
Caption: enrichment patterns in the PAX5 B cell developmental gene sets (Fig 7A and 7B, **S2 Table**)  Custom gene sets.(XLSX)  Click here for additional data file
Genes (5): SPAG5, KLK10, PLEK, TBC1D9, LTBP4

Column: pgen.1007642.s018.xlsx-Custom_GSEA_Gene_Sets-Unnamed_84
Caption: enrichment patterns in the PAX5 B cell developmental gene sets (Fig 7A and 7B, **S2 Table**)  Custom gene sets.(XLSX)  Click here for additional data file
Genes (6): KLHL24, CTBP2, CACNA1E, FAM53B, CNN2, CDK1

Column: pgen.1007642.s018.xlsx-Custom_GSEA_Gene_Sets-Unnamed_85
Caption: enrichment patterns in the PAX5 B cell developmental gene sets (Fig 7A and 7B, **S2 Table**)  Custom gene sets.(XLSX)  Click here for additional data file
Genes (6): COMMD8, ADGRG3, SOCS3, MIF4GD, LGALS9, NCAPD2

Column: pgen.1007642.s018.xlsx-Custom_GSEA_Gene_Sets-Unnamed_86
Caption: enrichment patterns in the PAX5 B cell developmental gene sets (Fig 7A and 7B, **S2 Table**)  Custom gene sets.(XLSX)  Click here for additional data file
Genes (6): TMEM51, ATOSA, JCHAIN, GAB2, IRS2, VPS26B

Column: pgen.1007642.s018.xlsx-Custom_GSEA_Gene_Sets-Unnamed_87
Caption: enrichment patterns in the PAX5 B cell developmental gene sets (Fig 7A and 7B, **S2 Table**)  Custom gene sets.(XLSX)  Click here for additional data file
Genes (6): ZYX, EDARADD, MCOLN2, IL2RB, HRH2, PLK1

Column: pgen.1007642.s018.xlsx-Custom_GSEA_Gene_Sets-Unnamed_88
Caption: enrichment patterns in the PAX5 B cell developmental gene sets (Fig 7A and 7B, **S2 Table**)  Custom gene sets.(XLSX)  Click here for additional data file
Genes (6): GIMAP5, OCIAD2, CBX2, H3-3A, IGLL5, ZFP62

Column: pgen.1007642.s018.xlsx-Custom_GSEA_Gene_Sets-Unnamed_89
Caption: enrichment patterns in the PAX5 B cell developmental gene sets (Fig 7A and 7B, **S2 Table**)  Custom gene sets.(XLSX)  Click here for additional data file
Genes (6): FAM53B, H3-3A, CARD11, RRM2, ERN1, CREBBP

Column: pgen.1007642.s018.xlsx-Custom_GSEA_Gene_Sets-Unnamed_90
Caption: enrichment patterns in the PAX5 B cell developmental gene sets (Fig 7A and 7B, **S2 Table**)  Custom gene sets.(XLSX)  Click here for additional data file
Genes (6): ECPAS, NOTCH1, ARL5C, CACNA1H, SELL, TIFA

Column: pgen.1007642.s018.xlsx-Custom_GSEA_Gene_Sets-Unnamed_91
Caption: enrichment patterns in the PAX5 B cell developmental gene sets (Fig 7A and 7B, **S2 Table**)  Custom gene sets.(XLSX)  Click here for additional data file
Genes (6): AHNAK, ZFPM1, FGR, SPINT2, KIF15, RGS10

Column: pgen.1007642.s018.xlsx-Custom_GSEA_Gene_Sets-Unnamed_92
Caption: enrichment patterns in the PAX5 B cell developmental gene sets (Fig 7A and 7B, **S2 Table**)  Custom gene sets.(XLSX)  Click here for additional data file
Genes (6): AHNAK, ZFPM1, UTRN, TEAD2, MTSS1, IL9R

Column: pgen.1007642.s018.xlsx-Custom_GSEA_Gene_Sets-Unnamed_93
Caption: enrichment patterns in the PAX5 B cell developmental gene sets (Fig 7A and 7B, **S2 Table**)  Custom gene sets.(XLSX)  Click here for additional data file
Genes (6): GPR183, GPAM, FLT3, EMP1, HCK, NUSAP1

Column: pgen.1007642.s018.xlsx-Custom_GSEA_Gene_Sets-Unnamed_94
Caption: enrichment patterns in the PAX5 B cell developmental gene sets (Fig 7A and 7B, **S2 Table**)  Custom gene sets.(XLSX)  Click here for additional data file
Genes (6): BYSL, EZH2, NOTCH2, RINL, TNRC6B, TRPS1

Column: pgen.1007642.s018.xlsx-Custom_GSEA_Gene_Sets-Unnamed_95
Caption: enrichment patterns in the PAX5 B cell developmental gene sets (Fig 7A and 7B, **S2 Table**)  Custom gene sets.(XLSX)  Click here for additional data file
Genes (6): SRPK3, MYCBP2, CCL3L3, ETHE1, FADS2, SFT2D2

Column: pgen.1007642.s018.xlsx-Custom_GSEA_Gene_Sets-Unnamed_96
Caption: enrichment patterns in the PAX5 B cell developmental gene sets (Fig 7A and 7B, **S2 Table**)  Custom gene sets.(XLSX)  Click here for additional data file
Genes (6): CYBB, POU2AF1, SMG1, BUB1B, FMNL2, EEIG1

Column: pgen.1007642.s018.xlsx-Custom_GSEA_Gene_Sets-Unnamed_97
Caption: enrichment patterns in the PAX5 B cell developmental gene sets (Fig 7A and 7B, **S2 Table**)  Custom gene sets.(XLSX)  Click here for additional data file
Genes (6): ABHD15, RFTN2, QSER1, HLA-DMB, TPX2, ARFGEF3

Column: pgen.1007642.s018.xlsx-Custom_GSEA_Gene_Sets-Unnamed_98
Caption: enrichment patterns in the PAX5 B cell developmental gene sets (Fig 7A and 7B, **S2 Table**)  Custom gene sets.(XLSX)  Click here for additional data file
Genes (6): SPIB, PLAC8, FBXW8, PACSIN1, STAT1, BCR

Column: pgen.1007642.s018.xlsx-Custom_GSEA_Gene_Sets-Unnamed_99
Caption: enrichment patterns in the PAX5 B cell developmental gene sets (Fig 7A and 7B, **S2 Table**)  Custom gene sets.(XLSX)  Click here for additional data file
Genes (6): TRIM36, MAP3K9, MYOM3, ABHD17B, CCNF, DCK

Column: pgen.1007642.s018.xlsx-Custom_GSEA_Gene_Sets-Unnamed_100
Caption: enrichment patterns in the PAX5 B cell developmental gene sets (Fig 7A and 7B, **S2 Table**)  Custom gene sets.(XLSX)  Click here for additional data file
Genes (6): HAAO, MDM4, EMILIN1, CHST11, ELK4, MAP7

Column: pgen.1007642.s018.xlsx-Custom_GSEA_Gene_Sets-Unnamed_101
Caption: enrichment patterns in the PAX5 B cell developmental gene sets (Fig 7A and 7B, **S2 Table**)  Custom gene sets.(XLSX)  Click here for additional data file
Genes (6): STAC2, HDAC7, SORL1, BAHCC1, CECR2, IL6ST

Column: pgen.1007642.s018.xlsx-Custom_GSEA_Gene_Sets-Unnamed_102
Caption: enrichment patterns in the PAX5 B cell developmental gene sets (Fig 7A and 7B, **S2 Table**)  Custom gene sets.(XLSX)  Click here for additional data file
Genes (6): POLM, PML, SOCS3, STEAP3, RGS2, TRIM6-TRIM34

Column: pgen.1007642.s018.xlsx-Custom_GSEA_Gene_Sets-Unnamed_103
Caption: enrichment patterns in the PAX5 B cell developmental gene sets (Fig 7A and 7B, **S2 Table**)  Custom gene sets.(XLSX)  Click here for additional data file
Genes (6): LPCAT2, TNFSF11, CD84, CHPF, ST8SIA4, IQGAP2

Column: pgen.1007642.s018.xlsx-Custom_GSEA_Gene_Sets-Unnamed_104
Caption: enrichment patterns in the PAX5 B cell developmental gene sets (Fig 7A and 7B, **S2 Table**)  Custom gene sets.(XLSX)  Click here for additional data file
Genes (6): SLA2, CD36, P2RY13, CRIM1, DLGAP5, BHLHE40

Column: pgen.1007642.s018.xlsx-Custom_GSEA_Gene_Sets-Unnamed_105
Caption: enrichment patterns in the PAX5 B cell developmental gene sets (Fig 7A and 7B, **S2 Table**)  Custom gene sets.(XLSX)  Click here for additional data file
Genes (6): SORCS2, TTLL11, PTPN6, TLR7, ROCK2, KLHDC2

Column: pgen.1007642.s018.xlsx-Custom_GSEA_Gene_Sets-Unnamed_106
Caption: enrichment patterns in the PAX5 B cell developmental gene sets (Fig 7A and 7B, **S2 Table**)  Custom gene sets.(XLSX)  Click here for additional data file
Genes (6): PAX5, SLPI, KIF22, LGMN, GPT2, RPS7

Column: pgen.1007642.s018.xlsx-Custom_GSEA_Gene_Sets-Unnamed_107
Caption: enrichment patterns in the PAX5 B cell developmental gene sets (Fig 7A and 7B, **S2 Table**)  Custom gene sets.(XLSX)  Click here for additional data file
Genes (6): SDC4, CDC20, SETBP1, PPP1R3B, RC3H2, CYFIP1

Column: pgen.1007642.s018.xlsx-Custom_GSEA_Gene_Sets-Unnamed_108
Caption: enrichment patterns in the PAX5 B cell developmental gene sets (Fig 7A and 7B, **S2 Table**)  Custom gene sets.(XLSX)  Click here for additional data file
Genes (6): ARVCF, TBL1XR1, FCGRT, TYROBP, TP53INP1, ANKRD33B

Column: pgen.1007642.s018.xlsx-Custom_GSEA_Gene_Sets-Unnamed_109
Caption: enrichment patterns in the PAX5 B cell developmental gene sets (Fig 7A and 7B, **S2 Table**)  Custom gene sets.(XLSX)  Click here for additional data file
Genes (6): KMO, PSAT1, TNS3, VEGFA, AGO4, DOK2

Column: pgen.1007642.s018.xlsx-Custom_GSEA_Gene_Sets-Unnamed_110
Caption: enrichment patterns in the PAX5 B cell developmental gene sets (Fig 7A and 7B, **S2 Table**)  Custom gene sets.(XLSX)  Click here for additional data file
Genes (6): TSPAN2, PTK2B, ARHGAP18, ARHGEF3, CST3, PTPRS

Column: pgen.1007642.s018.xlsx-Custom_GSEA_Gene_Sets-Unnamed_111
Caption: enrichment patterns in the PAX5 B cell developmental gene sets (Fig 7A and 7B, **S2 Table**)  Custom gene sets.(XLSX)  Click here for additional data file
Genes (6): CYP4F2, H2AX, GOLM1, MACF1, NAB2, LPP

Column: pgen.1007642.s018.xlsx-Custom_GSEA_Gene_Sets-Unnamed_112
Caption: enrichment patterns in the PAX5 B cell developmental gene sets (Fig 7A and 7B, **S2 Table**)  Custom gene sets.(XLSX)  Click here for additional data file
Genes (5): RPS3A, ID2, COX7A2L, CAPG, IL7R

Column: pgen.1007642.s018.xlsx-Custom_GSEA_Gene_Sets-Unnamed_113
Caption: enrichment patterns in the PAX5 B cell developmental gene sets (Fig 7A and 7B, **S2 Table**)  Custom gene sets.(XLSX)  Click here for additional data file
Genes (6): PRAG1, INSR, SAMHD1, IRF4, AURKB, MAP3K5

Column: pgen.1007642.s018.xlsx-Custom_GSEA_Gene_Sets-Unnamed_114
Caption: enrichment patterns in the PAX5 B cell developmental gene sets (Fig 7A and 7B, **S2 Table**)  Custom gene sets.(XLSX)  Click here for additional data file
Genes (6): WNK2, ANKRD33B, PCYT1A, CCDC88B, TUG1, S1PR1

Column: pgen.1007642.s018.xlsx-Custom_GSEA_Gene_Sets-Unnamed_115
Caption: enrichment patterns in the PAX5 B cell developmental gene sets (Fig 7A and 7B, **S2 Table**)  Custom gene sets.(XLSX)  Click here for additional data file
Genes (6): CDCA3, VAMP1, RPL23, HS3ST1, BOD1L1, PHF19

Column: pgen.1007642.s018.xlsx-Custom_GSEA_Gene_Sets-Unnamed_116
Caption: enrichment patterns in the PAX5 B cell developmental gene sets (Fig 7A and 7B, **S2 Table**)  Custom gene sets.(XLSX)  Click here for additional data file
Genes (6): ATP1B1, ENTREP3, LAX1, ZBTB4, LIMK1, KIRREL1

Column: pgen.1007642.s018.xlsx-Custom_GSEA_Gene_Sets-Unnamed_117
Caption: enrichment patterns in the PAX5 B cell developmental gene sets (Fig 7A and 7B, **S2 Table**)  Custom gene sets.(XLSX)  Click here for additional data file
Genes (6): ST6GALNAC6, DTX4, NAV2, DGLUCY, MYO1E, CHST10

Column: pgen.1007642.s018.xlsx-Custom_GSEA_Gene_Sets-Unnamed_118
Caption: enrichment patterns in the PAX5 B cell developmental gene sets (Fig 7A and 7B, **S2 Table**)  Custom gene sets.(XLSX)  Click here for additional data file
Genes (6): GRAP2, DUSP7, PIK3R1, PAN3, CDKN1A, INSL6

Column: pgen.1007642.s018.xlsx-Custom_GSEA_Gene_Sets-Unnamed_119
Caption: enrichment patterns in the PAX5 B cell developmental gene sets (Fig 7A and 7B, **S2 Table**)  Custom gene sets.(XLSX)  Click here for additional data file
Genes (6): SNX2, TMCC1, SLC25A37, RAPGEF3, TYMS, ZC3H12D

Column: pgen.1007642.s018.xlsx-Custom_GSEA_Gene_Sets-Unnamed_120
Caption: enrichment patterns in the PAX5 B cell developmental gene sets (Fig 7A and 7B, **S2 Table**)  Custom gene sets.(XLSX)  Click here for additional data file
Genes (6): TRAF1, EIF2AK3, EPB41L4B, THBD, SEMA6D, PLA2G2A

Column: pgen.1007642.s018.xlsx-Custom_GSEA_Gene_Sets-Unnamed_121
Caption: enrichment patterns in the PAX5 B cell developmental gene sets (Fig 7A and 7B, **S2 Table**)  Custom gene sets.(XLSX)  Click here for additional data file
Genes (6): CEMIP2, EPHA2, ANKRD12, RALGPS2, NRGN, SH2D2A

Column: pgen.1007642.s018.xlsx-Custom_GSEA_Gene_Sets-Unnamed_122
Caption: enrichment patterns in the PAX5 B cell developmental gene sets (Fig 7A and 7B, **S2 Table**)  Custom gene sets.(XLSX)  Click here for additional data file
Genes (6): TRAF5, SLC68A1, STUM, CACNB2, TCF20, HCK

Column: pgen.1007642.s018.xlsx-Custom_GSEA_Gene_Sets-Unnamed_123
Caption: enrichment patterns in the PAX5 B cell developmental gene sets (Fig 7A and 7B, **S2 Table**)  Custom gene sets.(XLSX)  Click here for additional data file
Genes (6): AKAP9, FCER1G, E2F7, MGAT4A, MYO10, SLA

Column: pgen.1007642.s018.xlsx-Custom_GSEA_Gene_Sets-Unnamed_124
Caption: enrichment patterns in the PAX5 B cell developmental gene sets (Fig 7A and 7B, **S2 Table**)  Custom gene sets.(XLSX)  Click here for additional data file
Genes (6): CKAP2L, PDE7A, PXK, MRC1, EVI2A, NR4A1

Column: pgen.1007642.s018.xlsx-Custom_GSEA_Gene_Sets-Unnamed_125
Caption: enrichment patterns in the PAX5 B cell developmental gene sets (Fig 7A and 7B, **S2 Table**)  Custom gene sets.(XLSX)  Click here for additional data file
Genes (6): MYL4, KMT2A, MYO7A, SPNS3, RUBCN, IRF1

Column: pgen.1007642.s018.xlsx-Custom_GSEA_Gene_Sets-Unnamed_126
Caption: enrichment patterns in the PAX5 B cell developmental gene sets (Fig 7A and 7B, **S2 Table**)  Custom gene sets.(XLSX)  Click here for additional data file
Genes (6): SLC43A3, DLK1, PTPRS, FGD3, EYA2, CHST11

Column: pgen.1007642.s018.xlsx-Custom_GSEA_Gene_Sets-Unnamed_127
Caption: enrichment patterns in the PAX5 B cell developmental gene sets (Fig 7A and 7B, **S2 Table**)  Custom gene sets.(XLSX)  Click here for additional data file
Genes (6): PRC1, EGFL7, ITGB3, GPR34, PDE4B, IL10RA

Column: pgen.1007642.s018.xlsx-Custom_GSEA_Gene_Sets-Unnamed_128
Caption: enrichment patterns in the PAX5 B cell developmental gene sets (Fig 7A and 7B, **S2 Table**)  Custom gene sets.(XLSX)  Click here for additional data file
Genes (6): PARP8, CXCR5, FILIP1L, TNS1, ITGA5, ABR

Column: pgen.1007642.s018.xlsx-Custom_GSEA_Gene_Sets-Unnamed_129
Caption: enrichment patterns in the PAX5 B cell developmental gene sets (Fig 7A and 7B, **S2 Table**)  Custom gene sets.(XLSX)  Click here for additional data file
Genes (6): FILIP1L, MEF2B, LSR, MAGI3, RUNX2, RIPOR1

Column: pgen.1007642.s018.xlsx-Custom_GSEA_Gene_Sets-Unnamed_130
Caption: enrichment patterns in the PAX5 B cell developmental gene sets (Fig 7A and 7B, **S2 Table**)  Custom gene sets.(XLSX)  Click here for additional data file
Genes (5): CCND3, ANXA2, SLC17A9, LZTS2, MRC2

Column: pgen.1007642.s018.xlsx-Custom_GSEA_Gene_Sets-Unnamed_131
Caption: enrichment patterns in the PAX5 B cell developmental gene sets (Fig 7A and 7B, **S2 Table**)  Custom gene sets.(XLSX)  Click here for additional data file
Genes (6): TTC39B, ADGRL2, LDLRAD4, CYRIA, IL2RA, SUSD3

Column: pgen.1007642.s018.xlsx-Custom_GSEA_Gene_Sets-Unnamed_132
Caption: enrichment patterns in the PAX5 B cell developmental gene sets (Fig 7A and 7B, **S2 Table**)  Custom gene sets.(XLSX)  Click here for additional data file
Genes (6): NFATC2, MED13, INCENP, IMPACT, NPC1, SLC5A5

Column: pgen.1007642.s018.xlsx-Custom_GSEA_Gene_Sets-Unnamed_133
Caption: enrichment patterns in the PAX5 B cell developmental gene sets (Fig 7A and 7B, **S2 Table**)  Custom gene sets.(XLSX)  Click here for additional data file
Genes (6): XKRX, ALS2CL, PLXNC1, SPP1, CENPE, DPP4

Column: pgen.1007642.s018.xlsx-Custom_GSEA_Gene_Sets-Unnamed_134
Caption: enrichment patterns in the PAX5 B cell developmental gene sets (Fig 7A and 7B, **S2 Table**)  Custom gene sets.(XLSX)  Click here for additional data file
Genes (6): SSBP2, FOS, BCL7A, NOD2, C6orf132, NR4A1

Column: pgen.1007642.s018.xlsx-Custom_GSEA_Gene_Sets-Unnamed_135
Caption: enrichment patterns in the PAX5 B cell developmental gene sets (Fig 7A and 7B, **S2 Table**)  Custom gene sets.(XLSX)  Click here for additional data file
Genes (6): ADGRG3, CST7, EIF4A2, ZBTB44, GIMAP8, KLHL30

Column: pgen.1007642.s018.xlsx-Custom_GSEA_Gene_Sets-Unnamed_136
Caption: enrichment patterns in the PAX5 B cell developmental gene sets (Fig 7A and 7B, **S2 Table**)  Custom gene sets.(XLSX)  Click here for additional data file
Genes (6): CCDC88B, CD9, CTDSPL, ZBTB20, AKT3, PTPRC

Column: pgen.1007642.s018.xlsx-Custom_GSEA_Gene_Sets-Unnamed_137
Caption: enrichment patterns in the PAX5 B cell developmental gene sets (Fig 7A and 7B, **S2 Table**)  Custom gene sets.(XLSX)  Click here for additional data file
Genes (6): ARID3B, KIF14, PELI1, KLHL9, ZFHX3, RAMP1
